Paper: PMC11663176
Gene lists read by software from the paper's tables and supplementary files (Rummagene). Names were converted to human gene symbols, whatever the organism studied; row order is not kept.

Column: 10238_2024_1533_MOESM1_ESM.docx-1-Immunogenic_cell_death_genes
Genes (5): ATG5 P2RX7 IL1B IFNA1 CD8B

Column: 10238_2024_1533_MOESM1_ESM.docx-1-Immunogenic_cell_death_genes_1
Genes (5): PDIA3 IFNB1 CXCR3 BAX IL1R1

Column: 10238_2024_1533_MOESM1_ESM.docx-1-Immunogenic_cell_death_genes_2
Genes (5): IFNG PIK3CA EIF2AK3 CALR IL6

Column: 10238_2024_1533_MOESM1_ESM.docx-1-Immunogenic_cell_death_genes_3
Genes (5): IFNGR1 ENTPD1 LY96 CASP1 PRF1

Column: 10238_2024_1533_MOESM1_ESM.docx-1-Immunogenic_cell_death_genes_4
Genes (5): FOXP3 MYD88 CASP8 TLR4 IL10

Column: 10238_2024_1533_MOESM1_ESM.docx-1-Immunogenic_cell_death_genes_5
Genes (5): HMGB1 CD4 IL17A NLRP3 TNF
